Gene lists read by software from the paper's tables and supplementary files (Rummagene). Names were converted to human gene symbols, whatever the organism studied; row order is not kept.

Genes (6): FH SDHA SDHAF2 SDHB SDHC SDHD
Column: 41418_2024_Article_1402.nxml-Table_1-Gene

Paper: PMC11618380
